Source: Rummagene, which extracts columns of genes from supplementary tables. Genes are given as human symbols even where the study used another organism, and not in the table's order.

Genes (11): CCL18, CCL2, CXCL10, IFIH1, IL10, IL17A, IL2, IL4, IL6, MX1, PF4
Column: Table_1.docx-0-Gene
Caption: (TNF-α), IFNγ, CCL18, C-X-C motif chemokine ligand 4 (CXCL4), and CXCL10 are shown in **Supplementary Table 1**  Click here for additional data file

Paper: PMC8027128
